Paper: PMC6868746
Source: Rummagene, which extracts columns of genes from supplementary tables. Genes are given as human symbols even where the study used another organism, and not in the table's order.

Column: 12943_2019_1097_MOESM1_ESM.xls-Table_S4-Table_S4_Genes_connected_to_lncRNA-HGBC_in_subnetwork
Caption: at 62 °C for 5 min and incubated with HRP-conjugated Streptavidin (BOSTER Biological Technology, BA**1**)  Additional file 1: Table S1. Sequence information used in this study. Table S2. Sequences of primers used for qRT-PCR in this study. Table S3. Primary antibodies used in this study. Table S4. Genes connected to lncRNA-HGBC. Table S5. The potential lncRNA-HGBC-interacting proteins identified by mass spectrometry between 30 and 40 KD. Table S6. Predicted lncRNA-HGBC-interacting miRNAs
Genes (36): NQO1 KIF23 ESRP1 TFCP2L1 PITX1 TNFRSF13C ZBED2 RIBC2 KIF4A SPOCD1 PRSS16 TRIM59 SLC7A11 TTK STYK1 OTX1 GJB4 PAK6 MNX1 SHCBP1 NUF2 TNFRSF11A USH1C MMP12 KLK1 SP6 RDM1 RUNX2 HOXB9 NEBL VGF ZNF93 FUT2 CKMT1A SGO1 EXO1
